Paper: PMC12487765
Gene lists read by software from the paper's tables and supplementary files (Rummagene). Names were converted to human gene symbols, whatever the organism studied; row order is not kept.

Column: biol-2025-1142-sm2.xlsx-merge-OXA1L
Genes (346): AASDHPPT, ABCE1, ACD, ACTR10, AFG2A, AFG3L2, AHR, ALAS1, ANKRD49, API5, ARHGEF39, ARMH3, ATIC, ATL2, ATP5PD, ATP7B, ATPAF2, BRCA1, BRPF1, BUD31, C1QBP, C6orf136, CAPRIN1, CCDC137, CCDC28B, CDC16, CDC27, CDK1, CDKN2A, CENPW, CEPT1, CERS2, CERT1, CHCHD1, CHMP4B, CHTOP, CIAO1, CIAO2A, CIT, CLPP, CLPX, CLUH, CMPK1, CNN1, COA5, COA6, COPB2, COPS5, COPZ1, COQ2, COQ7, COX11, COX14, COX15, COX17, COX18, COX4I1, COX6B1, COX7B, COX7C, CPAP, CS, CSTF3, CYC1, CYCS, DARS1, DBR1, DDX20, DHX15, DLAT, DLD, DNAJC11, DNM1L, DNTTIP2, DOT1L, DPH1, DTYMK, DYNC1LI2, DYNLRB1, EARS2, EGLN1, EIF3I, EIF4G1, ELOB, ENTPD3, EPC2, EXOC3, FAM111A, FARS2, FASTKD5, FAU, FDX1, FOXM1, FPGS, FZD8, GADD45GIP1, GATB, GATC, GBF1, GCLC, GCLM, GCSH, GFM1, GGPS1, GLS, GNL3, GPX4, GSS, GTF2B, GTPBP4, GTPBP6, H2AC6, HARS2, HAUS5, HCCS, HEMK2, HMBS, HNRNPA2B1, HNRNPU, HSD17B10, IDH2, IDH3A, IFT81, IMP4, INTS15, INTS6, KAT8, KIDINS220, KLF5, KMT2A, LARS2, LDLR, LIAS, LIPT1, LIPT2, LONP1, MAD2L2, MAN2C1, MARCHF5, MARS2, MAU2, MBTPS1, MBTPS2, MCAT, MCM5, MCMBP, MCUR1, MDH2, MECR, METTL17, MFF, MFN2, MPC1, MRM2, MRPL12, MRPL13, MRPL14, MRPL15, MRPL16, MRPL17, MRPL2, MRPL21, MRPL30, MRPL34, MRPL36, MRPL40, MRPL41, MRPL44, MRPL51, MRPL52, MRPL53, MRPL55, MRPL57, MRPS11, MRPS12, MRPS14, MRPS16, MRPS18A, MRPS18B, MRPS18C, MRPS2, MRPS21, MRPS22, MRPS23, MRPS25, MRPS30, MRPS33, MRPS5, MRPS7, MRPS9, MRRF, MTBP, MTERF1, MTF1, MTG1, MTIF3, MTO1, NAPA, NARS2, NDUFA1, NDUFA11, NDUFA6, NDUFA8, NDUFA9, NDUFAF6, NDUFB10, NDUFB11, NDUFB4, NDUFB5, NDUFB6, NDUFB7, NDUFB9, NDUFS1, NDUFS2, NDUFS3, NDUFS6, NDUFV1, NFYC, NOP2, NRF1, NSF, NUBPL, NUP133, OSBPL9, PARS2, PCBP2, PCGF6, PDE12, PDHA1, PDHB, PDHX, PDZD4, PET100, PET117, PFKP, PGP, PHF5A, PITRM1, PMVK, POLG, POLR2B, POLR2K, POT1, PPA2, PPIE, PRC1, PRDM10, PRKDC, PSMA6, PSMB5, PSMD6, PTCD3, PTPMT1, PURG, QRSL1, RAD9A, RB1, RCC1L, REXO2, RMND1, RPAIN, RPAP1, RPL10A, RPL19, RPL27, RPL28, RPL3, RPL7A, RPLP0, RPS19, RPS25, RPS27A, RPUSD3, RPUSD4, RRN3, RSL1D1, RUVBL2, SAMM50, SARS2, SCAP, SDHAF2, SGF29, SHMT2, SLC16A1, SLC25A19, SLC25A26, SLC25A32, SLC25A39, SLC25A51, SLC7A5, SLFN11, SNAPIN, SOX2, SPDYE1, SRP54, SSBP1, STARD7, STK11, SUPT16H, SURF6, SYMPK, TADA2A, TAF4, TAF6L, TANK, TARS2, TEDC1, TEFM, TFAM, TIMM9, TKT, TMEM191B, TOP1MT, TPK1, TRAIP, TRAPPC11, TRIM32, TRRAP, TSC22D2, TUBGCP4, TUT1, TWNK, U2SURP, UBA2, UBAP2L, UBE2I, UQCC1, UQCC2, UQCR10, UQCRC1, UQCRC2, USE1, UTP25, VARS2, VPS45, WARS2, WDR12, XRN1, YAE1, YARS2, YEATS2, ZBTB11, ZFAT, ZKSCAN5, ZNF341, ZNF365

Column: biol-2025-1142-sm2.xlsx-ElesclomolCu-gene
Genes (64): ABCE1, AFG3L2, AHR, API5, BRPF1, C1QBP, C6orf136, CAPRIN1, CCDC137, CDKN2A, CEPT1, CERT1, CHTOP, CIAO2A, CLUH, CNN1, COQ7, CPAP, DLAT, DLD, EGLN1, FDX1, FZD8, GLS, HAUS5, IDH2, INTS6, LDLR, LIAS, LIPT1, MAU2, MBTPS1, MBTPS2, MCUR1, MPC1, MTF1, OXA1L, PCBP2, PDHA1, PDHB, PFKP, PGP, PITRM1, PRDM10, PRKDC, RAD9A, REXO2, RPAP1, RPL3, SAMM50, SCAP, SLC16A1, SLFN11, SOX2, TADA2A, TANK, TKT, TMEM191B, TPK1, TRIM32, TSC22D2, UBAP2L, YEATS2, ZFAT

Column: biol-2025-1142-sm2.xlsx-Cu-DDC-gene
Genes (310): AASDHPPT, ACD, ACTR10, AFG2A, AFG3L2, AHR, ALAS1, ANKRD49, ARHGEF39, ARMH3, ATIC, ATL2, ATP5PD, ATP7B, ATPAF2, BRCA1, BRPF1, BUD31, CAPRIN1, CCDC28B, CDC16, CDC27, CDK1, CDKN2A, CENPW, CERS2, CHCHD1, CHMP4B, CIAO1, CIT, CLPP, CLPX, CMPK1, COA5, COA6, COPB2, COPS5, COPZ1, COQ2, COQ7, COX11, COX14, COX15, COX17, COX18, COX4I1, COX6B1, COX7B, COX7C, CS, CSTF3, CYC1, CYCS, DARS1, DBR1, DDX20, DHX15, DLAT, DLD, DNAJC11, DNM1L, DNTTIP2, DOT1L, DPH1, DTYMK, DYNC1LI2, DYNLRB1, EARS2, EGLN1, EIF3I, EIF4G1, ELOB, ENTPD3, EPC2, EXOC3, FAM111A, FARS2, FASTKD5, FAU, FDX1, FOXM1, FPGS, GADD45GIP1, GATB, GATC, GBF1, GCLC, GCLM, GCSH, GFM1, GGPS1, GLS, GNL3, GPX4, GSS, GTF2B, GTPBP4, GTPBP6, H2AC6, HARS2, HAUS5, HCCS, HEMK2, HMBS, HNRNPA2B1, HNRNPU, HSD17B10, IDH3A, IFT81, IMP4, INTS15, KAT8, KIDINS220, KLF5, KMT2A, LARS2, LIAS, LIPT1, LIPT2, LONP1, MAD2L2, MAN2C1, MARCHF5, MARS2, MBTPS1, MCAT, MCM5, MCMBP, MCUR1, MDH2, MECR, METTL17, MFF, MFN2, MPC1, MRM2, MRPL12, MRPL13, MRPL14, MRPL15, MRPL16, MRPL17, MRPL2, MRPL21, MRPL30, MRPL34, MRPL36, MRPL40, MRPL41, MRPL44, MRPL51, MRPL52, MRPL53, MRPL55, MRPL57, MRPS11, MRPS12, MRPS14, MRPS16, MRPS18A, MRPS18B, MRPS18C, MRPS2, MRPS21, MRPS22, MRPS23, MRPS25, MRPS30, MRPS33, MRPS5, MRPS7, MRPS9, MRRF, MTBP, MTERF1, MTF1, MTG1, MTIF3, MTO1, NAPA, NARS2, NDUFA1, NDUFA11, NDUFA6, NDUFA8, NDUFA9, NDUFAF6, NDUFB10, NDUFB11, NDUFB4, NDUFB5, NDUFB6, NDUFB7, NDUFB9, NDUFS1, NDUFS2, NDUFS3, NDUFS6, NDUFV1, NFYC, NOP2, NRF1, NSF, NUBPL, NUP133, OSBPL9, OXA1L, PARS2, PCGF6, PDE12, PDHA1, PDHB, PDHX, PDZD4, PET100, PET117, PHF5A, PMVK, POLG, POLR2B, POLR2K, POT1, PPA2, PPIE, PRC1, PSMA6, PSMB5, PSMD6, PTCD3, PTPMT1, PURG, QRSL1, RB1, RCC1L, REXO2, RMND1, RPAIN, RPL10A, RPL19, RPL27, RPL28, RPL3, RPL7A, RPLP0, RPS19, RPS25, RPS27A, RPUSD3, RPUSD4, RRN3, RSL1D1, RUVBL2, SARS2, SCAP, SDHAF2, SGF29, SHMT2, SLC25A19, SLC25A26, SLC25A32, SLC25A39, SLC25A51, SLC7A5, SLFN11, SNAPIN, SOX2, SPDYE1, SRP54, SSBP1, STARD7, STK11, SUPT16H, SURF6, SYMPK, TAF4, TAF6L, TARS2, TEDC1, TEFM, TFAM, TIMM9, TOP1MT, TRAIP, TRAPPC11, TRRAP, TUBGCP4, TUT1, TWNK, U2SURP, UBA2, UBE2I, UQCC1, UQCC2, UQCR10, UQCRC1, UQCRC2, USE1, UTP25, VARS2, VPS45, WARS2, WDR12, XRN1, YAE1, YARS2, YEATS2, ZBTB11, ZKSCAN5, ZNF341, ZNF365

Column: biol-2025-1142-sm3.xlsx-Sheet1-Gene
Genes (109): ABCE1, AFG2A, ARHGEF39, ATIC, ATP5PD, BRCA1, C1QBP, CCDC137, CDC27, CDK1, CENPW, CLUH, COA6, COPB2, COPZ1, COQ2, COX6B1, CYC1, CYCS, DARS1, DLD, DNM1L, DNTTIP2, DTYMK, EGLN1, EIF3I, EIF4G1, ELOB, FOXM1, GADD45GIP1, GCLC, GCLM, GFM1, GSS, GTPBP4, H2AC6, HCCS, HMBS, HNRNPA2B1, HNRNPU, IMP4, KLF5, MBTPS2, MCAT, MCM5, MDH2, MFF, MPC1, MRPL12, MRPL13, MRPL15, MRPL16, MRPL17, MRPL21, MRPL30, MRPL44, MRPL51, MRPL52, MRPS11, MRPS12, MRPS16, MRPS2, MRPS22, MRPS5, MRPS7, MRPS9, MTBP, NDUFA6, NDUFA8, NDUFB10, NDUFB4, NDUFB5, NDUFS2, NDUFS6, PCBP2, PDHA1, PDHX, PET100, PFKP, PGP, PHF5A, POLR2K, PRC1, PRKDC, PSMB5, RCC1L, REXO2, RPL28, RPLP0, RPS19, RPUSD3, RSL1D1, RUVBL2, SAMM50, SGF29, SLC16A1, SLC7A5, SSBP1, SYMPK, TEDC1, TFAM, TIMM9, TSC22D2, TWNK, U2SURP, UBA2, UQCRC1, WARS2, YARS2
